Gene lists read by software from the paper's tables and supplementary files (Rummagene). Names were converted to human gene symbols, whatever the organism studied; row order is not kept.

Genes (5): MDM2, EGFR, BCL9L, COL15A1, HNRNPUL1
Column: 12964_2023_Article_1417.nxml-Table_2-Tumor

Paper: PMC10795262
